Paper: PMC11506058
Gene lists read by software from the paper's tables and supplementary files (Rummagene). Names were converted to human gene symbols, whatever the organism studied; row order is not kept.

Column: cimb-46-00654.nxml-Table_2-Gene
Genes (6): CRB1 KLHL7 PDE6B RHO RP1 USH2A
